Paper: PMC3020973
Source: Rummagene, which extracts columns of genes from supplementary tables. Genes are given as human symbols even where the study used another organism, and not in the table's order.

Column: pone.0016271.s006.xls-Array_data_for_proteomic_manusc-ILMN_Gene
Caption: (horizontal brackets) (Figure S1). The full listing of differentially expressed mRNAs is available in **Table S4**  Differentially expressed genes from transcriptomic analysis (XLS)  Click here for additional data file
Genes (641): A2M, A3GALT2, A4GALT, AACS, AADAT, AARS1, ABAT, ABCB8, ABCD2, ACAA2, ACADL, ACOT7, ACOT9, ACTB, ACVR2B, ADAM15, ADAMTS1, ADD3, AGT, AJUBA, AK2, AKR7A2, ALAD, ALCAM, ALG2, ALPL, AMH, ANK2, ANXA2, ANXA5, AOX1, AP3M1, APBB1, APLNR, APOC1, APRT, ARF4, ARFGAP1, ARHGAP8, ARHGDIA, ARL10, ARMC5, ARPC1B, ART3, ASS1, ATF3, ATF6B, ATL1, ATP1A2, ATP2B3, ATP6V0E1, ATP6V1C1, AVPI1, B2M, BAG3, BCL2L10, BFSP1, BHLHE40, BMAL1, BMF, BRI3, BTG4, BUD31, C1QB, C1QC, C1R, C1S, C2, CA3, CACNB2, CALD1, CAMK1G, CAMK2B, CAPN2, CAPN3, CARHSP1, CARTPT, CASP7, CAVIN2, CAVIN3, CBX7, CCDC117, CCK, CCN1, CCN2, CCNA2, CCND1, CCNG1, CCR5, CD14, CD151, CD24, CD276, CD302, CD44, CD48, CD59, CDC20, CDC50A, CDH1, CDH11, CES2, CFB, CFD, CFH, CHDH, CHGA, CHGB, CHI3L1, CHKA, CIB2, CIITA, CLCNKB, CLDN9, CLEC11A, CLIC3, CLK1, CLU, CLUL1, CNDP1, CNKSR3, CNP, CNR1, CNTF, COL11A1, COL11A2, COL5A1, COL5A3, COLEC12, CPE, CR1L, CRCP, CRH, CRHBP, CRIP2, CRX, CRY1, CRYGC, CRYGD, CSF1, CSNK1G3, CSPG4, CST6, CTNNA1, CTRL, CTSH, CTSL, CTSS, CYB5R1, CYB5R2, CYP26A1, CYTH2, DAP, DBI, DBP, DCAKD, DCPS, DDAH2, DDX18, DECR1, DESI2, DHCR7, DHX40, DLG4, DLGAP1, DMTF1, DRD4, DSCAM, DYNC1LI1, ECSIT, EDN2, EDNRB, EEF1A2, EFEMP1, EFEMP2, EHD3, EIF1AD, EIF2B4, EIF2S1, EIF4EBP1, EML2, EMP3, ENTPD5, EPHB1, EPS15, EZR, F11R, F2R, FABP3, FABP7, FADD, FAF2, FBLIM1, FBXO17, FBXO2, FCER1A, FEZ2, FGFR3, FKBP10, FKBP9, FLOT1, FLOT2, FOLR1, FOS, FRMD8, FSTL3, FXYD1, FZD1, GABRB3, GADD45A, GADD45G, GAL, GAP43, GATAD2B, GBP2, GCH1, GCHFR, GCLM, GDA, GDF15, GFAP, GJA3, GLMN, GLRA2, GMFG, GNAI2, GNAL, GNAZ, GNB5, GORASP2, GOT1, GPD1, GPHA2, GPR88, GPSM3, GRIN3B, GRIP2, GRK1, GRN, GSN, GTF2H4, GUCY2F, GYG1, GYPC, H2AZ1, HBS1L, HCFC2, HERPUD1, HEY1, HIF3A, HLA-DMB, HMGCL, HMGCR, HMOX1, HNMT, HOPX, HR, HS3ST2, HSD17B1, HSD17B8, HSPA2, HSPB1, HSPB6, HSPB8, HTR1F, HTRA1, ICAM1, ICMT, IER3, IFITM3, IGFBP2, IGSF1, IL12A, IMPG1, IRF7, IRF9, IRGM, ITGB1, ITGB4, JAK3, JUN, JUNB, JUP, KATNA1, KCNA1, KCNB1, KCNB2, KCNE2, KCNH2, KCNH6, KCNIP2, KEAP1, KHDRBS3, KIF22, KIF2C, KLC1, KLC4, KLF4, KLF6, KPNA1, KRCC1, LAMA5, LAMP2, LAP3, LCMT1, LCN2, LCP1, LENEP, LGALS1, LGALS3, LGALS3BP, LGSN, LIM2, LIMK1, LINGO1, LITAF, LPCAT3, LRRC15, LRRC8D, LTBP1, LUZP1, LYAR, MAF, MAFK, MAOA, MAPK3, MAPK8, MAPK8IP1, MATK, MCL1, MDK, MECP2, MFGE8, MGLL, MGST1, MKKS, MKNK2, MLLT3, MNAT1, MPDU1, MPST, MPZL1, MRAS, MRS2, MT1A, MTFMT, MTPN, MVD, MVP, MX2, MYH6, MYH7, MYO1B, NAA35, NAP1L1, NAPRT, NARS1, NCLN, NDRG1, NDST1, NDUFA8, NDUFS7, NEFL, NEFM, NELFA, NELL1, NELL2, NFE2L2, NFIB, NGFR, NKG7, NME1, NME2, NME3, NME6, NOL12, NOL3, NPC2, NPPA, NPW, NQO1, NQO2, NTN3, NUAK2, NUP210, NUPR1, OAF, OGFRL1, OMG, OPA1, OPN4, OSTF1, OTUD4, OTX2, P2RX5, P3H4, PABPC1, PALM2AKAP2, PARP3, PAWR, PAX4, PBLD, PCTP, PDGFA, PDGFRA, PDIA6, PDLIM1, PDLIM3, PDLIM5, PDP2, PDPK1, PDPN, PDYN, PELO, PFN1, PGAM2, PGF, PHLDA3, PHYH, PIP4P1, PIP5K1B, PITX3, PKP2, PLAAT3, PLAT, PLCD1, PLEC, PLEKHG5, PLP2, PLPP1, PLRG1, PMP22, POLD1, POLR2F, POP4, POU6F1, PPARA, PPARGC1A, PRICKLE1, PROS1, PRR7, PRSS23, PSMB8, PSMB9, PTGDS, PTH1R, PTP4A1, PTPN21, PTPRH, PTPRU, PTRH2, PYGL, QRFPR, QSOX1, RAB3GAP2, RABEP2, RAC1, RAI14, RAMP2, RASL11B, RASSF9, RBMS1, RBMS2, RCBTB1, REEP6, RFC3, RGS4, RHOB, RHOQ, RHOT2, RIC8B, RIDA, RIMS2, RING1, RNASE4, RNF25, RNH1, RPL10, RPL13, RPL13A, RPL22, RPL35, RPL35A, RPL37, RPL4, RPL7, RPLP1, RPS12, RPS17, RPS18, RPS20, RPS27A, RPS3, RPS4X, RPS5, RPS6, RPS6KA2, RPSA, RPUSD4, RUFY3, RUNX1, S100A11, S100A4, S100A6, SAT1, SCN4B, SCPEP1, SCRN1, SEPHS2, SERPINB9, SERPINE1, SERPING1, SGK1, SGPP1, SGSM3, SIAH2, SIRT2, SLC12A4, SLC17A6, SLC17A7, SLC1A2, SLC1A3, SLC20A2, SLC22A6, SLC25A29, SLC25A39, SLC27A4, SLC29A3, SLC2A5, SLC31A1, SLC4A1, SLC5A3, SLC66A3, SLC6A9, SLC7A1, SLC8B1, SLIT3, SMN1, SMPD1, SMPDL3A, SNCG, SNX24, SNX7, SP110, SPAG4, SPARC, SPART, SPC25, SPIN1, SPINK4, SPP1, SPRY2, SPSB2, SST, SSX2IP, ST6GAL1, ST7L, STAT3, STIMATE, STMN3, STX1B, STX7, SULT1A1, SULT2B1, SUPV3L1, SYNM, SYPL1, TAC1, TAF1C, TAF2, TAGLN2, TBC1D22B, TCEA3, TDRD7, TEAD3, TEP1, TESK1, TFF2, TFPI, TGFB2, TGIF1, TH, THRB, TIMELESS, TIMP1, TM7SF2, TMBIM1, TMED3, TMEM123, TMEM140, TMEM176B, TMOD1, TMPRSS5, TNFRSF12A, TNFRSF1A, TNNT2, TNPO1, TPM1, TPM4, TPT1, TRIB3, TSC2, TSHR, TSPAN12, TSPAN4, TSPAN5, TSPO, TST, TTLL1, TUBB6, TWF1, TXNDC12, TXNIP, TYMS, UBE2L6, UBTD1, UBXN11, UCK2, UGDH, UGP2, UNC119, USP19, VAMP5, VAT1, VEGFA, VGF, VIM, VKORC1, WARS1, WDR89, WFDC1, WIPF1, WLS, YARS1, YARS2, YIF1B, ZBTB17, ZBTB48, ZCCHC9, ZFP36, ZFP36L1
